Paper: PMC9275940
Gene lists read by software from the paper's tables and supplementary files (Rummagene). Names were converted to human gene symbols, whatever the organism studied; row order is not kept.

Column: KBIE_A_2063222_SM4208.docx-0-Gene
Caption: Supplemental Material  Click here for additional data file
Genes (7): CAT, GAPDH, HMGCS2, IL6, NPPA, NPPB, SOD1
